Source: Rummagene, which extracts columns of genes from supplementary tables. Genes are given as human symbols even where the study used another organism, and not in the table's order.

Genes (19): ABCB5, ALCAM, ANPEP, CD14, CD19, CD24, CD34, CD38, CD44, CD55, CSF3R, DPP4, ICAM1, ITGB3, KIT, MPL, NGFR, PROM1, THY1
Column: main.nxml-Table_1-Surface_marker

Paper: PMC12002948
